Source: Rummagene, which extracts columns of genes from supplementary tables. Genes are given as human symbols even where the study used another organism, and not in the table's order.

Genes (5): CMTM6, CCL2, ARG1, GAPDH, IL10
Column: DataSheet1.docx-0-Gene

Paper: PMC12319053
